Source: Rummagene, which extracts columns of genes from supplementary tables. Genes are given as human symbols even where the study used another organism, and not in the table's order.

Genes (16): BTK, C1QC, CCL5, CD48, CLEC14A, COL1A2, DCN, FCRL5, GIMAP5, HLA-DOA, LST1, PARVG, PTPRB, PTPRCAP, SLC7A7, TBC1D10C
Column: 12885_2016_2864_MOESM6_ESM.xlsx-xclus-Unnamed_1

Genes (16): AIF1, C1QB, CD86, COL3A1, DIPK2B, GIMAP4, GLT8D2, HLA-DPA1, NCF4, NCKAP1L, NKG7, POU2AF1, PTPN7, S1PR4, TEK, TMC8
Column: 12885_2016_2864_MOESM6_ESM.xlsx-xclus-Unnamed_2

Genes (16): ADGRL4, ARHGEF15, C1QA, CD79A, COL5A2, DOCK2, FERMT3, GIMAP7, GZMM, HLA-DPB1, IL2RG, LILRB1, LUM, PRF1, RASAL3, TIPE2
Column: 12885_2016_2864_MOESM6_ESM.xlsx-xclus-Unnamed_3

Genes (12): ACAP1, CD34, CD4, CORO1A, FAP, GIMAP6, HLA-DRA, LAIR1, TNFRSF17, TYROBP, WAS, ZAP70
Column: 12885_2016_2864_MOESM6_ESM.xlsx-xclus-Unnamed_4

Genes (9): CD247, COL1A1, CYTH4, FYB1, GIMAP8, HLA-DMB, LAPTM5, SPI1, TIE1
Column: 12885_2016_2864_MOESM6_ESM.xlsx-xclus-Unnamed_5

Genes (5): CD27, COL5A1, ESAM, MYO1F, PLEK
Column: 12885_2016_2864_MOESM6_ESM.xlsx-xclus-Unnamed_6

Genes (5): CD2, CDH5, COL6A3, HCLS1, KLHL6
Column: 12885_2016_2864_MOESM6_ESM.xlsx-xclus-Unnamed_7

Genes (5): ADAM12, ARHGAP9, CD3D, EVI2B, ROBO4
Column: 12885_2016_2864_MOESM6_ESM.xlsx-xclus-Unnamed_8

Genes (5): CD37, CD3E, DACT1, LCP2, MYCT1
Column: 12885_2016_2864_MOESM6_ESM.xlsx-xclus-Unnamed_9

Paper: PMC5095990
